Paper: PMC10279707
Source: Rummagene, which extracts columns of genes from supplementary tables. Genes are given as human symbols even where the study used another organism, and not in the table's order.

Column: 41598_2023_Article_36757.pdf-4-Unnamed_0
Genes (6): C3, C5, C9, IGF2BP3, OCA2, TP53
